Source: Rummagene, which extracts columns of genes from supplementary tables. Genes are given as human symbols even where the study used another organism, and not in the table's order.

Genes (8): CD44 EGFR IGF1R KRT14 KRT19 KRT5 KRT7 KRT8
Column: 10549_2012_Article_2371.nxml--Biomarker
Caption: in Table 8 separately and together for AA and C women and in Table **9**  Correlation between MT1 expression (as weighted index [WI]) and biomarkers (WI) by ageAndrogen receptor (AR)CD44CK14CK18CK19CK5CK7CK8EGFRIGFRKi67p53SVNC

Paper: PMC3552359
